Paper: PMC10311560
Gene lists read by software from the paper's tables and supplementary files (Rummagene). Names were converted to human gene symbols, whatever the organism studied; row order is not kept.

Column: DataSheet1.docx-0-Exposures; DataSheet1.docx-2-Unnamed_0; DataSheet1.docx-3-Unnamed_0
Caption: Click here for additional data file
Genes (9): TNFSF10, CD40, FAS, TNFRSF1B, TNFRSF1A, TNFSF14, TNFSF11, CD40LG, TNFRSF10B
